Paper: PMC4366885
Gene lists read by software from the paper's tables and supplementary files (Rummagene). Names were converted to human gene symbols, whatever the organism studied; row order is not kept.

Column: bjc2014636x1.docx-0-Marker; bjc2014636x1.docx-1-Marker; bjc2014636x2.docx-0-Marker; bjc2014636x2.docx-1-Marker; bjc2014636a.nxml--Unnamed_0; and 5 more
Caption: Click here for additional data file
Genes (6): APC, PHACTR3, RASSF1, PRDM14, CYGB, TAFA4
